Source: Rummagene, which extracts columns of genes from supplementary tables. Genes are given as human symbols even where the study used another organism, and not in the table's order.

Genes (57): ABL1, ASXL1, ASXL2, ATM, BCOR, BIRC3, BRCA2, CALR, CARD11, CBL, CHEK2, CSF1R, CTCF, CUX1, DDX41, DNMT3A, EGFR, EP300, ETNK1, ETV6, EZH2, FAM47A, FBXW7, GNAS, HNRNPK, IDH2, IKZF3, JAK2, KAT6A, KCNA4, KDR, KMT2A, KMT2C, KRAS, LIAT1, MPL, MSH2, MYC, NF1, NPM1, NRAS, PDGFRA, PMS2, PRAMEF2, RELN, RUNX1, SETBP1, SF3B1, SH2B3, SRSF2, STAG2, STAT3, TET2, TP53, U2AF1, WT1, ZRSR2
Column: JHA2-3-184-s002.xlsx-All_MPN_cases-Unnamed_9
Caption: Mutational profiling of 141 genes (Table **S1**)  Supporting information  Click here for additional data file

Genes (14): ADA, ANKRD26, ASXL1, ASXL2, ATM, ATRX, BCL6, BCOR, BCORL1, BCR, BIRC3, BLM, BRAF, BRCA1
Column: JHA2-3-184-s001.docx-0-ABL1
Caption: 2.0 [10] were inadequate in stratifying our pre‐PMF subjects into distinct risk groups (Figure **S1**)  Supporting information  Click here for additional data file

Genes (14): BRINP3, CALR, CARD11, CBL, CBLB, CBLC, CDKN2A, CEBPA, CHEK2, CREBBP, CRLF2, CSF1R, CSF3R, LIAT1
Column: JHA2-3-184-s001.docx-0-BRCA2
Caption: 2.0 [10] were inadequate in stratifying our pre‐PMF subjects into distinct risk groups (Figure **S1**)  Supporting information  Click here for additional data file

Genes (14): CUX1, DAXX, DDX41, DNM2, DNMT1, DNMT3A, EED, EGFR, ELANE, EP300, ETNK1, ETV6, EZH2, FAM47A
Column: JHA2-3-184-s001.docx-0-CTCF
Caption: 2.0 [10] were inadequate in stratifying our pre‐PMF subjects into distinct risk groups (Figure **S1**)  Supporting information  Click here for additional data file

Genes (14): FBXW7, FLRT2, FLT3, GATA1, GATA2, GJB3, GNAS, HNRNPK, HRAS, IDH1, IDH2, IKZF1, IKZF3, IL7R
Column: JHA2-3-184-s001.docx-0-FAS
Caption: 2.0 [10] were inadequate in stratifying our pre‐PMF subjects into distinct risk groups (Figure **S1**)  Supporting information  Click here for additional data file

Genes (14): JAK2, JAK3, KAT6A, KCNA4, KCNK13, KDM6A, KDR, KIT, KLHDC8B, KLHL6, KMT2A, KMT2C, KRAS, LRRC4
Column: JHA2-3-184-s001.docx-0-JAK1
Caption: 2.0 [10] were inadequate in stratifying our pre‐PMF subjects into distinct risk groups (Figure **S1**)  Supporting information  Click here for additional data file

Genes (14): MAP2K1, MLH1, MPL, MSH2, MSH6, MYC, MYD88, NBN, NF1, NOTCH1, NPAT, NPM1, NRAS, NSD1
Column: JHA2-3-184-s001.docx-0-LUC7L2
Caption: 2.0 [10] were inadequate in stratifying our pre‐PMF subjects into distinct risk groups (Figure **S1**)  Supporting information  Click here for additional data file

Genes (14): OR13H1, OR8B12, P2RY2, PAX5, PCDHB1, PDGFRA, PHF6, PML, PMS2, PRAMEF2, PRF1, PRPF40B, PRPF8, PTEN
Column: JHA2-3-184-s001.docx-0-NTRK3
Caption: 2.0 [10] were inadequate in stratifying our pre‐PMF subjects into distinct risk groups (Figure **S1**)  Supporting information  Click here for additional data file

Genes (14): RAD21, RB1, RELN, RUNX1, SAXO2, SETBP1, SF1, SF3A1, SF3B1, SH2B3, SH2D1A, SMARCB1, SMC1A, SMC3
Column: JHA2-3-184-s001.docx-0-PTPN11
Caption: 2.0 [10] were inadequate in stratifying our pre‐PMF subjects into distinct risk groups (Figure **S1**)  Supporting information  Click here for additional data file

Genes (13): SRSF2, STAG2, STAT3, STXBP2, SUZ12, TAL1, TERT, TET2, TNFRSF13B, TP53, TPMT, TUBA3C, U2AF1
Column: JHA2-3-184-s001.docx-0-SRP72
Caption: 2.0 [10] were inadequate in stratifying our pre‐PMF subjects into distinct risk groups (Figure **S1**)  Supporting information  Click here for additional data file

Genes (5): WAS, WRN, WT1, XPO1, ZRSR2
Column: JHA2-3-184-s001.docx-0-U2AF2
Caption: 2.0 [10] were inadequate in stratifying our pre‐PMF subjects into distinct risk groups (Figure **S1**)  Supporting information  Click here for additional data file

Genes (13): ASXL1, BCOR, DNMT3A, FBXW7, NF1, PDGFRA, PMS2, RUNX1, SRSF2, STAG2, TET2, TP53, ZRSR2
Column: JHA2-3-184-s001.docx-2-Gene
Caption: 2.0 [10] were inadequate in stratifying our pre‐PMF subjects into distinct risk groups (Figure **S1**)  Supporting information  Click here for additional data file

Paper: PMC9176118
